Paper: PMC13727655
Gene lists read by software from the paper's tables and supplementary files (Rummagene). Names were converted to human gene symbols, whatever the organism studied; row order is not kept.

Column: v1.xml-Table_1-Pseudokinase
Genes (5): STYK1, PTK7, CASK, TBCK, ULK4
